Paper: PMC8299326
Source: Rummagene, which extracts columns of genes from supplementary tables. Genes are given as human symbols even where the study used another organism, and not in the table's order.

Column: pathol-2021-03-158.nxml--Markers
Caption: arising in a non-cirrhotic liver is the differential diagnosis between iCCA and metastatic tumor (**Tab. II**)  Immunohistochemical markers useful in the differential diagnosis between intrahepatic cholangiocarcinoma and metastatic tumorsCK7CK20CDX2SATB2CK19Breast markers*Neuroendocrine markers#TTF1Napsin A
Genes (5): TTF1 SATB2 CDX2 KRT7 KRT19
